Paper: PMC11724166
Source: Rummagene, which extracts columns of genes from supplementary tables. Genes are given as human symbols even where the study used another organism, and not in the table's order.

Column: KJM2-41-0-s001.docx-0-Antibody
Genes (6): COL1A1 DNMT1 FN1 FOXP1 MAP1LC3B ULK1
